Paper: PMC5499098
Gene lists read by software from the paper's tables and supplementary files (Rummagene). Names were converted to human gene symbols, whatever the organism studied; row order is not kept.

Column: bi7b00265_si_002.xlsx-Table_S1-GENE_NAME
Caption: bi7b00265_si_002.xlsx
Genes (255): SRSF1, PPP1R10, RBM3, PRKDC, SMARCC1, USP7, DAZAP1, H2BC11, RBM26, EXOSC10, NUP153, HNRNPUL2, HNRNPLL, PSPC1, FUBP3, EFTUD2, RECQL, CHERP, SIN3A, SNRPD2, TCOF1, SRSF3, CHD4, SF3B1, SMARCA4, PSME3, DHX38, TPX2, DHX15, RNF20, TLE3, RPA1, HNRNPA0, H2BC14, CDC5L, SSB, RAVER1, FTO, HNRNPD, IK, KDM3B, HNRNPUL1, DHX9, NPM1, LUC7L2, HNRNPA2B1, SMARCA5, SMC1A, THOC2, AHCTF1, RRP1B, UBTF, PPP1R8, SRRM2, DDB1, GMPS, TOP2A, GNL3, CTCF, FUBP1, DCUN1D5, HNRNPL, ZC3H14, SF3B4, NAA38, USP5, SMCHD1, TMPO, CBX3, MCM4, NOSIP, SLC4A1AP, NONO, POLR2B, EIF4A3, RPS8, WRNIP1, DHX16, CCAR2, HNRNPDL, CHD1, RNF40, MTREX, PRPF8, SMARCA1, DNMT1, ANP32A, HTATSF1, SNRPN, HNRNPH3, TFIP11, GTF3C1, HNRNPU, XRCC5, SRSF6, SNRNP200, MAZ, RBM22, ZNF207, MCM2, PRMT1, ILKAP, SNRPD1, SFPQ, FAM50A, SF1, HNRNPR, WTAP, DDX42, SF3A1, HMGB1, THRAP3, TP53, H2BC18, POLD1, CCDC86, OGT, TCEA1, MCM7, PRCC, H2BC5, CPSF7, WDR3, TRIM33, ADAR, SUPT6H, RPRD2, CSTF3, QRICH1, TRIM28, HDAC2, NUP50, HNRNPM, HNRNPC, RBMXL2, SAE1, HNRNPAB, TKT, SF3B2, PRPF40A, U2AF2, ZNF638, TAF15, RBBP6, H2BC13, NPM3, DIDO1, STRBP, MSH2, RBM10, NUCLEOLIN, HAT1, HNRNPF, TLE4, RIF1, UHRF1, RBM17, CARM1, DDX5, USP22, GTF3C3, BAZ1B, ILF2, HCFC1, DIS3, ZRANB2, NKRF, XRCC6, GTF3C2, PARP1, MATR3, SRRT, CCAR1, HDGF, SF3A3, HNRNPA1, ZNF326, SSRP1, ELAVL1, LAS1L, CHD3, DDX21, SART1, DDX39A, CYREN, U2SURP, TCERG1, FOXC1, RBBP4, MCM3, MED1, NUMA1, TOP2B, YLPM1, LSM4, SRSF7, API5, RBM14, RTN3, H2BC12L, BCLAF1, KHDRBS1, KIF4A, H2BC12, XRN2, RBMX, RBM25, ACIN1, RCC2, HNRNPH1, PPIL4, FUS, RBBP7, ANLN, TARDBP, TRMT1, TSLIG3B, RBM4, H2BC15, RANBP3, SNW1, TPR, MDC1, ILF3, BAZ1A, SRSF2, USP48, CCDC97, CPSF6, LMNB1, PAPSS1, PBRM1, PDS5A, SYMPK, GTF2I, SNRPE, SF3B3, SNRPB, DACH1, MCM6, ANP32E, PCYT1A, SUPT16H, PRPF6, SUPT5H, RBM27, MSH6, PHF6, H2BC9, BUB3, NCOA5, RBM12, HNRNPK, HMGB2, KHSRP

Column: bi7b00265_si_002.xlsx-Table_S2-GENE_NAME
Caption: bi7b00265_si_002.xlsx
Genes (467): ZFR, IPO4, LAS1L, MDN1, SLC1A5, MOGS, NCAPD3, BTAF1, NFXL1, HMGA1, TUBG2, CDC27, ARAF, MRPL13, AKAP8L, ERLIN2, MGST3, CSNK1D, TM9SF3, DSG2, TIMM23B, CYC1, MTOR, XRCC6, TUBB, ABCF2, RNF138, HSPA9, ATP2A2, UBE2O, XPOT, NOP56, ACSL3, MTR, MRPL50, KRT78, DHRS7B, NSF, COX6C, TMEM161A, BIRC6, OCIAD1, UQCRC2, DNAJB11, PREB, COPB1, ATP1A3, NCAPD2, SDHB, PPP2R1B, ERLIN1, PSMA2, NAA10, ARMC6, SLC16A1, CTNNB1, TXNDC5, UBR4, ZNF281, NACA, FBL, POMGNT2, KRT6A, ESYT2, NDUFS1, DDX20, TUBG1, PNO1, ARF4, MON2, TMEM33, PAXX, SRBD1, GNPAT, ARFGEF2, JUP, ELOB, FASTKD5, TMPO, LMNB1, HUWE1, YTHDF2, VDAC3, CDK2, RBM25, MRPL48, TOMM22, ELP1, CTNNA1, COQ8A, NDUFA13, UBE3C, CKAP4, RPS29, ANAPC7, TUBA8, TM9SF2, CIP2A, VAPB, SEC61A1, ATP5MG, SSR1, SNRPA, ECPAS, MGARP, GNL2, EIF2A, CLPTM1, AGK, DNAJB12, NDUFA8, RRP12, KNL1, AKAP12, SCO1, CHP1, STAU2, SFXN1, DNAJC7, PIGT, SEC16A, AFG3L2, RAF1, FKBP8, APOOL, UBAC2, STUB1, DNAJA3, CLPB, NUP93, EXOC3, QSOX2, UQCRC1, MLST8, GTF3C5, ATP5PD, COX4I1, RRM1, PPP6R3, PARP2, SMC1A, TBL2, SKP1, SDHA, NOTCH2, SLC25A4, GPRASP2, ASPH, XRCC5, SLC25A12, ARL1, PRDX5, NEFH, TIMM29, MTHFD2, TOMM40, PYM1, HACD3, KRT6C, TIMMDC1, MICOS13, TRMT112, HYOU1, GEMIN4, PHKA1, UBR5, CDK4, ANKHD1, CDKAL1, GNB1, TMEM126A, TUBB3, UNC45A, TIMM10, PHKG2, TECR, LPCAT1, CEP170, FAR1, BANF1, KRI1, PSMB7, HSD17B12, MAGED1, POLRMT, SACK1H, SRPRB, DCAF7, MRPS12, FAF2, SRPRA, TIMM9, RPN1, NOMO3, ATP5ME, PIGK, ERAL1, HLA-B, TUBB2A, NHEJ1, CSNK1E, GNB4, MYBBP1A, ICMT, PGAM5, KRT79, ABCD3, SDF2L1, RSL1D1, TXNL1, NCAPG2, GRPEL1, SCAMP3, PSMC3, OXA1L, ATP5MK, CSE1L, ZNF24, TRIP13, MAP7D3, ARFGEF1, PSMB2, ADRM1, HADHA, RPL38, HSPA1A, FASTKD2, EXOC4, TIMM23, HEATR6, GLUD2, ALDH3A2, H2AZ2, RRP1, DDOST, ABCE1, GTF3C2, SLC25A6, IQSEC1, TFRC, PPP6C, HRNR, KIDINS220, SLC25A3, MTCH2, ATM, PGRMC1, IPO9, ANKRD17, HLA-C, TXLNA, ELOC, KRT5, ATAD3A, DNAJB6, USP11, DPM1, GNAI2, DNAAF5, ATP5PB, RFC2, HSPB1, NOL9, MRPS24, NDUFS2, PHF6, CDC42EP1, SLC25A22, TUBB4A, SLC25A11, ZNG1B, GNB2, MRPL38, DNAJA1, IGF2R, JAK1, DCAF8, PIGS, SMC4, SFXN2, MMS19, IPO7, SLC25A19, RCN2, SLC25A5, MRPS2, CPT1A, YTHDF1, CHCHD3, GRB2, PSMC2, SAMM50, IRAK1, HSDL1, XPO5, ATP2B1, POP1, SDF4, ATP1A1, SLC25A1, NUMA1, BAG2, ARF3, YME1L1, PI4KA, HLA-A, TUBB6, STT3A, YTHDC1, RHOT2, MRPS16, DDX24, AUP1, AMFR, XRCC4, GLUD1, CCDC86, SLC7A5, TIMM17B, PYCR1, KRT6B, DPY19L1, NUP205, NDUFA9, QPCTL, COPB2, AKAP11, GPATCH4, SKIC8, RPN2, CCDC47, AMOT, DHCR7, CHCHD6, SPTLC1, LTN1, GEMIN6, NUP50, PJA2, GNAS, XPO4, COPA, IRS4, GPAT4, GEMIN5, GADD45GIP1, TUBGCP2, RPS17, TARS2, CNP, MAP4, DNAJC10, SLC3A2, PPP6R1, GNAI1, DNAJA2, MAGED2, SLC27A4, TNPO1, TANGO6, HSPA4L, EXOC2, PRKDC, NUP153, SLC25A10, HAX1, NOP58, CYREN, TMEM43, MYO19, NUP107, NCAPG, RNF40, NCAPH, SMC3, CAND2, XPO1, UBE2G2, RCN1, RBM4B, AIFM1, HIGD1A, USP9X, CDC7, SLC35E1, DDX10, ASPM, GBF1, PSMC1, EXOC7, FANCD2, GCN1, EMD, PLEKHG4, LBR, DCAF11, CDS2, WDR6, GNAI3, PIP5K1A, HEATR1, TUBB4B, DSC1, SAAL1, TUBB2B, NCLN, ZW10, TUBB8, POLR2B, DNAJC11, HAT1, ASCC3, GTF3C4, PRRC2C, DSP, HAUS6, VDAC2, MRPL16, TIMM50, ETFA, TCF25, AKAP1, SFXN4, TJP2, EXOC1, CLUH, MRPL43, SLC25A13, ATP1B3, FANCI, PPP2R2A, TPR, NOMO2, THEM6, RLIM, ANKRD28, BZW1, NOC4L, CAD, DDX18, HSPH1, ATP5F1C, SMC2, BRCA2, NOP2, CLN6, KPRP, KTN1, ALDH1B1, LIG4, PPM1G, HS2ST1, VAPA, NTPCR, KRT1, DHCR24, TELO2, NUP133, FARSA, CIAO1, VIM, ZC3H15, DICER1, ARF1, IMMT, TMEM165, MTX2

Column: bi7b00265_si_002.xlsx-Table_S3-GENE_NAME
Caption: bi7b00265_si_002.xlsx
Genes (109): HNRNPA1L2, PUS7, SF3A3, KHSRP, PDS5A, RPA2, ANP32A, SF3A1, RBM12, RBM26, PPP1CA, HNRNPAB, QRICH1, ANP32E, ILF2, SUPT5H, SF1, MDC1, MTREX, PPP1R8, CRKL, SF3B1, HNRNPF, EWSR1, HNRNPH1, FANCI, HNRNPA1, FUBP1, ILKAP, APEX1, NUCLEOLIN, ILF3, NPM1, TPX2, XRCC6, GMPS, C11orf98, DFFA, BAG6, DHX15, PTBP1, XPO5, CSTB, TCERG1, DCUN1D5, NOLC1, ANLN, ZC3H14, FUS, HNRNPH2, HCFC1, PSME3, CBX3, GSTM3, MCMBP, KDM3B, RANBP3, RCC2, NT5DC1, BOLA2, XRCC5, PPP1CB, APIP, PCMT1, TKT, PPM1G, RECQL, XRN2, UBA3, POLD2, DDX17, TP53BP1, HNRNPK, HNRNPD, HDAC2, GRWD1, PARP1, ZNF503, CSTF3, SMNDC1, HNRNPL, HDGF, API5, RPA1, RIF1, PSME2, SART3, SSB, HTATSF1, ZNF703, PHAX, MCM6, TARDBP, FTO, GTF2I, TMPO, TK1, TRIM28, NUP153, GLOD4, SMARCC1, HNRNPU, TCEA1, HEATR3, HMGB1, MCM3, MSH2, ATXN10, PPP1CC

Column: bi7b00265_si_002.xlsx-Table_S4-GENE_NAME
Caption: bi7b00265_si_002.xlsx
Genes (134): PDIA6, ILF3, PPP1CC, STAG2, SAE1, FUBP1, PHAX, SRRT, TPX2, RPA2, BAG6, TBCA, HNRNPF, PPP1R8, MCMBP, SLC16A1, SUPT5H, HNRNPA1L2, RPA1, ILKAP, PUS7, SMARCC1, DDX39A, CSTB, ZC3H14, HNRNPL, SF3B3, ANP32E, ZNF503, FUS, HAT1, PDS5A, DDX5, BOLA2, TRIM28, DDX17, TCERG1, SDE2, GTF2I, MSH2, NUP50, CARM1, NASP, CRKL, HNRNPU, PCMT1, HTATSF1, HDAC1, RANBP3, UBA2, UBAP2, CBS, HNRNPA1, PARP1, HMGB3, TCEA1, DFFA, SF3A1, TP53BP1, HDGF, SMNDC1, HMGB1, ZNF703, TCOF1, MCM3, DNAJC8, SLC4A1AP, SSB, C11orf98, CIAPIN1, RBM12, MTA2, RECQL, EWSR1, APEX1, UBA1, ZNF207, TARDBP, DCUN1D5, GLOD4, UBA3, SF1, DDB1, ILF2, PPM1G, RBM26, NPM1, RBBP4, TKT, CBX3, HEATR3, NEK9, KHSRP, XPO5, IRF2BP2, HNRNPH1, MTREX, NELFA, DHX15, SF3B1, RCC2, XRCC6, HNRNPAB, FANCI, ANP32A, PPP1CA, ANLN, TMPO, HNRNPK, IPO11, NT5DC1, POLD2, GRWD1, USP7, CSTF3, PSME3, NUCLEOLIN, HCFC1, MDC1, HDAC2, XRCC5, NOLC1, SMARCC2, PPP1CB, HNRNPD, NUP153, ATXN10, APIP, DUT, PTBP1, SART3, API5, TK1, MTPN
